Paper: PMC11991322
Gene lists read by software from the paper's tables and supplementary files (Rummagene). Names were converted to human gene symbols, whatever the organism studied; row order is not kept.

Column: sensors-25-02026.nxml-Table_1-PC_Feature_Index
Genes (3): PCSK5, PCSK7, PCSK9
